Gene lists read by software from the paper's tables and supplementary files (Rummagene). Names were converted to human gene symbols, whatever the organism studied; row order is not kept.

Genes (13): LRMDA, ZGRF1, DNAH9, GRIN2A, USH2A, KIF6, CBY3, AFF1, BMP2K, PDE1A, RBPMS, NTM, CAMK2D
Column: ab-23-0365-Supplementary-Table-3.pdf-0-Genes

Genes (20): RPS6KA5, YTHDF3, ALPK1, TRIO, DNM2, KHDRBS2, PAPLN, RABEP1, SYNE1, KIAA1328, RBFOX1, BRPF3, CENPI, SLC12A4, ZEB2, TRPC3, CCDC50, MAT1A, HECW2, RINT1
Column: ab-23-0365-Supplementary-Table-4.pdf-0-Genes

Genes (31): SEC24A, ANOS1, SLC26A3, GSTCD, RAB6B, IMMP2L, CFAP251, OSBPL3, LHCGR, SMYD3, LRPAP1, MGMT, ZNF326, PPTC7, LRP1B, DPP6, IQCM, STON2, DENND10, TMEM62, DDX10, RALGAPB, STK24, INTU, GABRG2, MCCC2, ADGRE2, DOCK1, PUS7, AFAP1L1, KLF5
Column: ab-23-0365-Supplementary-Table-5.pdf-0-Genes

Genes (33): METTL22, SHISA9, ZNF385D, RNF144B, MOG, METTL9, SYNPR, CHRM3, CALN1, TCN2, ABLIM1, ADAM12, SDK1, COG7, VTI1A, WDR27, KLHDC4, MYO18B, ANK3, FECH, FOXK1, CDYL2, GABRR1, RNF150, SCGN, TRIML2, ZWILCH, STX8, GALNT17, KCTD10, AFAP1L2, PCDH15, YIPF5
Column: ab-23-0365-Supplementary-Table-5.pdf-1-RNF216

Genes (19): POLA1, TCAIM, MAP3K15, MYCBP2, PELO, ACACA, IL1RAPL2, SLC9A6, GABRG3, SYCP2L, UNC5D, OPHN1, SORL1, CDYL2, DMD, CLTRN, TENM1, PAK3, NLGN4X
Column: ab-23-0365-Supplementary-Table-6.pdf-0-Genes

Genes (18): TMEM44, TENM1, CNOT6L, IL1RAPL2, CEP112, CUX1, LRRC8B, GLUL, BCL2, LHFPL6, DLG5, GRM7, LRMDA, LASP1, CLTRN, FADS6, MLIP, CACNA2D3
Column: ab-23-0365-Supplementary-Table-7.pdf-0-Genes

Paper: PMC11366534
